Paper: PMC7399239
Source: Rummagene, which extracts columns of genes from supplementary tables. Genes are given as human symbols even where the study used another organism, and not in the table's order.

Column: Data_Sheet_1.docx-0-Antibody
Caption: BX41 microscope at 100× and 200× magnifications. The IHC scoring criteria are detailed in **Table S3**  Scoring criteria for IHC expression  Click here for additional data file
Genes (7): ALDH1A1, AR, CD24, CD44, KRT14, KRT5, MT-CO2

Column: Data_Sheet_1.docx-1-Antibody
Caption: BX41 microscope at 100× and 200× magnifications. The IHC scoring criteria are detailed in **Table S3**  Scoring criteria for IHC expression  Click here for additional data file
Genes (7): ALDH1A1, AR, CD14, CD24, CD44, KRT5, MT-CO2

Column: Data_Sheet_1.docx-2-Marker
Caption: BX41 microscope at 100× and 200× magnifications. The IHC scoring criteria are detailed in **Table S3**  Scoring criteria for IHC expression  Click here for additional data file
Genes (7): AR, BCL2, CD24, CD44, KRT14, KRT5, MT-CO2
